Paper: PMC6899654
Source: Rummagene, which extracts columns of genes from supplementary tables. Genes are given as human symbols even where the study used another organism, and not in the table's order.

Column: NYAS-1456-186-s002.docx-0-Table_S1_aGPCR_genes_and_corresponding_NCBI_accession_numbers_1
Caption: For phylogenetic analysis of the 33 human aGPCRs (Table **S1**)  Table S1. aGPCR genes and corresponding NCBI accession numbers  Click here for additional data file
Genes (31): ADGRB1, ADGRD2, ADGRF1, ADGRG5, ADGRG2, ADGRG4, ADGRL4, ADGRA1, ADGRD1, ADGRE5, ADGRF5, ADGRL3, ADGRL2, ADGRF3, ADGRE1, CELSR2, ADGRE2, CELSR1, ADGRV1, ADGRE3, ADGRG6, ADGRG1, ADGRA2, ADGRB3, ADGRL1, CELSR3, ADGRG7, ADGRF4, ADGRB2, ADGRA3, ADGRG3

Column: NYAS-1456-186-s002.docx-0-Table_S1_aGPCR_genes_and_corresponding_NCBI_accession_numbers_2
Caption: For phylogenetic analysis of the 33 human aGPCRs (Table **S1**)  Table S1. aGPCR genes and corresponding NCBI accession numbers  Click here for additional data file
Genes (29): ADGRG6, ADGRL1, ADGRF3, ADGRG3, ADGRB2, ADGRE1, ADGRL2, ADGRB1, ADGRG2, ADGRF1, ADGRG5, ADGRG4, ADGRF4, ADGRA2, ADGRF5, ADGRE2, ADGRL4, ADGRE3, CELSR3, ADGRA1, ADGRG1, ADGRG7, ADGRL3, ADGRD2, CELSR1, ADGRA3, ADGRD1, CELSR2, ADGRB3
